Paper: PMC3669416 (part 9 of 10)
Source: Rummagene, which extracts columns of genes from supplementary tables. Genes are given as human symbols even where the study used another organism, and not in the table's order.

Column: pone.0064838.s001.xls-mHTT-Unnamed_57
Genes (67): ABL1, AGT, ARNT, ATF4, ATRX, ATXN3, BAZ1B, BCL11B, CAMKK2, CBL, CCDC106, CD40, CDC37, CHAF1A, CREBBP, DAXX, DPH1, E2F4, ERCC6, GTF2F1, GTF3C5, H4C1, HDAC9, HSF1, ING5, JUN, KAT2B, KPNA4, LAMTOR5, LANCL1, LBR, MAPK8, MBD2, MEN1, MYH9, NCOA6, OTUB1, PBX1, PCNA, PIAS1, PIAS2, PIAS3, RBBP4, RBBP7, REL, RFC1, RYBP, SF1, SMAD1, SMAD2, SMARCAD1, SMARCC2, SUZ12, TADA2A, TADA3, TAF1, TARBP2, TDG, TLE1, TOP2A, TOP2B, UBC, UBE3A, WDR5, XRCC5, XRCC6, ZNF746

Column: pone.0064838.s001.xls-mHTT-Unnamed_58
Genes (63): ANAPC7, ANXA1, AR, ARNT, ATF7IP, AURKA, BCL6, BRCA1, CARM1, CDKN1A, CLOCK, CREBBP, DNM1L, DPF2, EDF1, FUS, GTF2E1, H3-4, H4C16, HDAC1, HDAC4, HIPK2, HLA-DRB1, HSPA8, KPNB1, MAP1LC3A, MAPK1, MBD3, MRE11, MTPN, NFKB1, NFKBIA, NFKBIE, NOC3L, PDGFRB, PIAS4, PLD2, PRKDC, PRMT1, RAP1B, RBBP4, RFC1, RIPK1, RPA1, RUNX2, RUVBL1, S100A4, SETD7, SFN, SIRT2, SKIL, SLC6A3, SMAD3, SMAD7, SMARCA5, SMARCB1, TADA2A, THOP1, TOPORS, TRIM27, UBC, USP25, WRN

Column: pone.0064838.s001.xls-mHTT-Unnamed_59
Genes (59): BAZ1A, CASP2, CCT5, CEBPD, COIL, COX17, DNAJA1, DNAJC3, DZIP3, EEF1G, EZH2, FBXW7, FKBP4, GATA1, GLI3, GTF2E2, HDAC2, HGS, HIPK3, HLA-DRA, HLA-DRB3, HNRNPC, KDM5A, KDM5C, KPNA2, LIG3, MAPK14, MBD4, MECOM, MED21, MSL2, MTA1, NFKB2, NLRC4, NR1H4, NR4A1, NUMB, PNRC2, POLR2A, POU2F2, PPP1CC, RARA, RBBP4, RPS6KA2, SIRT1, SMAD4, SNCA, SP1, SPAG9, SUMO1, TAF1B, TERF1, TRIM28, UBC, UBE2G1, USP7, XRCC5, ZBTB16, ZBTB7A

Column: pone.0064838.s001.xls-mHTT-Unnamed_60
Genes (60): AATF, AKT1, APTX, ARHGAP29, ARR3, ATM, BAG1, BARD1, COPS5, DHX30, DNAJB6, DOCK11, EEF1A1, GATA3, GTF2F1, H2AC20, HDAC1, HDAC3, HLA-DRB4, HNRNPK, HSPA8, KAT5, KDM5A, MAP4K2, MLLT3, MTA1, MYB, NCOA6, NCOR1, NFYB, NR5A1, OTUD5, PA2G4, PARP1, PAX6, PCNA, PHF12, PIDD1, PML, POU5F1, PRKDC, RBBP4, RBM5, RGS2, SAT1, SETD7, SIN3A, SIRT2, SMARCB1, SRC, SRRM2, STAT1, SUMO2, TAF10, TAL1, TOP1, UBC, UBE2I, VIM, XRCC6

Column: pone.0064838.s001.xls-mHTT-Unnamed_61
Genes (58): ABL1, APOH, ATR, BANP, BCR, BRMS1, CHAF1A, COXFA4L2, DACH1, DICER1, DNMT1, EIF6, EP300, GATA4, GRIN2B, GTF2F2, H1-2, HDAC2, HDAC5, HDAC7, HLA-DRB5, HMGB1, HSF1, HSP90AA1, JUN, KPNA2, MBD2, MSH2, MTF1, MYBPC1, NFE2, NOC2L, PA2G4, PDLIM7, PFDN5, PLCG1, PRMT1, PRMT5, RBM39, RPA2, RXRA, RYK, SMAD3, SMARCA4, STAT1, STK4, STUB1, SUB1, TAF15, TCF4, TERT, TLE1, TP73, UBC, WRN, XPC, XRCC4, YWHAE

Column: pone.0064838.s001.xls-mHTT-Unnamed_62
Genes (60): ANXA1, CABIN1, CASK, CBL, CCNA1, CDH1, CDKN1A, CTCF, DHX9, DST, E2F1, ESRRA, FOSB, GATA6, GPS2, GSK3B, GTF2F1, GTF2H4, H1-2, H3C6, HDAC5, HIP1, HMGA1, IRF5, ITCH, KAT2A, KAT2B, KAT8, KPNA2, KPNA3, MBD3, MKX, MYB, MYOD1, NCOR2, NOTCH1, PCDHA4, POU2F1, PQBP1, PSMC5, PTGES3, RPL11, RUVBL2, SKP2, SMARCA2, SND1, SNW1, SP1, SRCAP, SS18L1, STAT2, TAL1, TP53, UBC, USF1, WDR62, XRCC5, YWHAQ, ZMIZ2, ZNF24

Column: pone.0064838.s001.xls-mHTT-Unnamed_63
Genes (56): AIRE, AKT1, APEX1, ARIH2, ATXN1, ATXN3, BCL6B, BMAL1, CCNA2, CCND1, CDKN1A, CHD3, CREBBP, CTBP1, DAXX, DNMT1, DNTT, DVL1, GABARAPL1, H4C1, HMGA2, HNRNPC, HSPA8, IKBKB, KMT2A, LRIF1, MBD3, MSN, NCOA2, NCOA3, NT5C2, PARK7, PIAS1, POU2F2, RANBP2, RB1, RLIM, RPS10, RRN3, RUVBL1, SIN3A, SIVA1, SMC1A, SRSF5, STUB1, SUMO1, TAF10, TAF6, THRA, TNIP2, TUBG1, UBC, VIM, WRN, XRCC4, ZBTB16

Column: pone.0064838.s001.xls-mHTT-Unnamed_64
Genes (50): APC, BCL3, BTBD2, CBX5, CCNB1, CCND3, CDKN2A, CHD4, COP1, CREBBP, CTCFL, EID1, ESR1, GPR37, H3-4, H3C1, HDAC1, HDAC2, HDGF, HIPK1, HSPB1, ILF3, ING1, MAPK14, MNT, NCOR1, NCOR2, NKX3-2, NR1H2, NR3C1, ORC2, PAFAH1B3, PIAS2, PSMC2, RIT2, RPL26, STAT3, STUB1, SUMO1, TAF9, TBL1X, TBP, THRA, THRB, TP53, TRIM28, TUBA1A, USP22, YY1, ZFP36

Column: pone.0064838.s001.xls-mHTT-Unnamed_65
Genes (48): ABCD4, AHR, AIRE, ARID2, BAG1, BCOR, BRCA1, CDK1, CHAF1A, CREB1, CREBBP, EGFR, ERH, ESR1, ESR2, ESRRA, GTF2E1, GTF2I, H4C1, H4C16, HDAC1, HDAC2, HIPK2, HOXC11, HSPB1, MKX, MYB, NR1H4, ORC3, OTUB1, PAX3, PIAS3, PSMA4, RB1, REST, RFWD3, RPLP1, SETD7, SMARCC2, SP3, STIM2, TACC2, TAL1, TBP, TRAF2, TRIM24, VDR, YY1

Column: pone.0064838.s001.xls-mHTT-Unnamed_66
Genes (46): ACADM, AHR, APP, BARD1, BRMS1, CCND1, DACH1, EP300, EZR, GBA1, H4C16, HCFC1, HDAC2, HDAC3, HIPK3, HOXB1, IRF1, LAMA4, MDM2, MORF4L1, MXD1, MYC, ORC4, PARP1, PDPK1, PHB1, PIAS2, PIAS4, PKM, PSMC3, REST, RUVBL1, SP1, SREBF1, SUMO1, SUV39H1, TADA3, TCF4, TLE1, TMPO, TP53, UBC, WAS, WWOX, YWHAE, YWHAZ

Column: pone.0064838.s001.xls-mHTT-Unnamed_67
Genes (43): APC, AR, ATXN3, BARD1, BECN1, BMP1, BRCA2, CASP8AP2, CCND1, CHD8, EHMT1, EP300, ERCC6, ESR1, HDAC4, HIF1A, HSPA5, IRF1, KAT2B, LAMA3, MAD2L1BP, MAPKAP1, MEF2C, MEF2D, ORC6, PARP1, PGR, PRKDC, RUVBL1, SERPINB9, SFPQ, SIN3A, SIRT1, SMARCA4, SP3, TERF1, TFCP2, TGM2, TP53, UBE2A, YWHAZ, ZBTB16, ZMIZ2

Column: pone.0064838.s001.xls-mHTT-Unnamed_68
Genes (42): AR, ATF3, BLM, BRCA1, CCND3, CDH1, CKMT1B, CTBP1, EGFR, EHMT2, EP300, ESR1, H2AX, HDAC1, HDAC5, HDAC7, HDGF, HES1, ILF2, LDB1, MAFK, MCF2L2, NFKBIA, NFYB, PCNT, PHF12, PLAGL1, POU2F1, PPARG, PPP4C, PTGES3, RELA, RUNX1, SFPQ, SH3GL1, SMAD4, SNCAIP, SS18L1, STIP1, SUMO2, USP7, YWHAE

Column: pone.0064838.s001.xls-mHTT-Unnamed_69
Genes (42): AHR, ATF2, ATF4, BRCA1, CALM1, CCNE1, CTNNB1, DDX17, DNM1L, HDAC2, HDAC7, HMGA1, IGF2BP1, ILF3, IQGAP1, KLF4, KMT2A, MATR3, MGMT, MNT, NBN, NCOA1, NDUFB9, NFYC, ONECUT1, PAPOLA, PELP1, PML, RALA, RBBP7, RNF20, RUNX2, SFPQ, SKP2, SMARCA2, SMARCAD1, SMARCC1, TAF10, TAF4B, TP53, TRIP4, ZBTB9

Column: pone.0064838.s001.xls-mHTT-Unnamed_70
Genes (42): AIMP2, AR, ATF3, ATF6, BRCA1, BRMS1, CARM1, CDK1, CREBBP, DDX17, DZIP3, EHMT1, EP300, FOXO3, HDAC3, HDAC9, HOMER1, HSF1, HSP90AA1, KAT5, KLF6, MAGEA2, MAPK8, MORF4L1, MYC, NCOA3, NR4A1, PRKDC, RPS3, RUNX1, S100A4, SETD7, SETDB1, SIN3A, SMN1, TAF1A, TAF9, TBP, TSG101, UBC, WDR48, YY1

Column: pone.0064838.s001.xls-mHTT-Unnamed_71
Genes (41): AKT1, BIRC5, BTRC, CACNA1C, CCNG1, CHUK, CREBBP, DNMT1, DPF2, GSK3B, HDAC9, HNF1A, HNF4A, KAT8, KCNH1, KLF9, LMO7, MBD2, MSX1, MYBL2, MYH9, NFE2L2, NR1H3, NR3C1, NTRK1, POLR2A, PPA1, PRMT1, PSMD4, PTK2, RANBP2, SETDB1, SNCA, SPAG9, TAF1B, TAF1C, TCF3, TDG, TMPO, TP53BP1, VHL

Column: pone.0064838.s001.xls-mHTT-Unnamed_72
Genes (40): APC, ARNT, ATR, AURKA, CDK7, CHD1L, CLU, CSNK2A1, DDX5, EWSR1, GAPDH, H3-4, HDAC4, IKBKG, ING4, MATR3, MECOM, MECP2, MEF2D, NR1H2, OPTN, PHB1, PML, PRDX1, PSMD10, RRAS2, RXRA, SAP30L, SENP3, SETD7, SKP2, SOX4, SRC, STUB1, TAF1, TAF1C, TAF6, TP53, TRIAP1, TXN

Column: pone.0064838.s001.xls-mHTT-Unnamed_73
Genes (38): ATXN3, BARD1, BTRC, CDK2, CDK8, CHD3, CTCFL, DNAJB1, EMD, FOXF2, GPS2, H2AX, HDAC4, HIF1A, ITCH, KMT2A, MDM4, MEN1, MGMT, NCOA6, NGFR, OPRM1, PARP1, PPARGC1A, PRMT1, PSMD11, RBBP5, SAP30, SMARCB1, SNCA, STK4, TAF5L, THRA, TSC22D3, UBC, UBE2I, UBE2L3, ZBTB16

Column: pone.0064838.s001.xls-mHTT-Unnamed_74
Genes (40): AHR, AR, BACH1, BANP, BCL2, BRD8, CBX5, CDK4, DNAJC3, ESR1, GABPA, GTF2B, H2AC20, HIF1A, HSP90AA1, IKBKG, IRF2, MDM2, MYB, NCOA1, PML, POGZ, POU2F2, PPARGC1A, PTEN, PTK2, RUNX1T1, SIRT1, SMAD7, SMARCE1, SP1, SPARC, TAF5L, TAL1, TCF4, THAP11, UBE3A, UNC5CL, XRCC6, YY1

Column: pone.0064838.s001.xls-mHTT-Unnamed_75
Genes (37): AHR, BCR, CAMK2A, CDK9, COPS2, DCAF6, DHX9, FCHSD1, GATA4, GSTM4, HDAC3, HNF4G, IGF1R, JUN, KAT7, KDM1A, MORF4L1, MYB, MYOD1, NCOA3, NFKB1, NONO, PPA1, PSMA3, SCAPER, SETDB1, SF3B1, SMARCC2, SP1, SUMO2, TAB2, TADA3, TBK1, TCF7L2, TELO2, VDR, YWHAQ

Column: pone.0064838.s001.xls-mHTT-Unnamed_76
Genes (34): BECN1, BRCC3, CEBPB, CHD3, CHEK1, CMTM6, CNN1, CREBBP, ETS1, EZH2, FOS, IKZF1, MATR3, MED17, MTPN, MYOD1, NFYC, NONO, NR1H2, PIAS1, PICK1, PSMD2, RBM39, RELA, SETDB1, SF1, SIN3B, SMAD2, STAT3, TAF10, TBP, TDG, TP53, VRK2

Column: pone.0064838.s001.xls-mHTT-Unnamed_77
Genes (32): APP, AR, CHD4, CSNK2A1, DACH1, DPF2, EGR1, ELF1, ESR1, GPS2, H2AX, H4C1, HIF1A, IKZF3, KAT5, MEN1, MSH2, MYLK, NIT1, NOL7, NPM1, PDCD2, POU2F1, PTMS, RB1, RPA1, SP3, SREBF1, TBP, UHRF2, USP11, VAV1

Column: pone.0064838.s001.xls-mHTT-Unnamed_78
Genes (32): AR, ATR, ATRX, BAZ1B, CBFA2T2, CSNK2A2, CTBP1, DNAJA1, E2F3, EEF2, ELF3, ESR1, HSPB1, ING1, KAT8, MORF4L1, MYC, PIAS1, POU2F2, PPP1R13L, PTEN, PTK2, RAF1, RBM39, REST, RNF41, SMAD2, SUMO1, SYK, TAL1, TP53BP1, ZBTB16

Column: pone.0064838.s001.xls-mHTT-Unnamed_79
Genes (31): AKIP1, BAZ1B, BCL2, CDK1, CEBPB, CHD8, CHUK, GTF3C2, HOXB3, HSPA4, LIMK1, MAPK1, MDC1, MEF2D, NPM1, PAX6, PLCD1, PML, PPP1CA, PRDX1, PTMA, RPLP1, RPS3, SMAD3, SMAD4, SMARCC1, SUMO2, TADA2A, THRB, TNFRSF1A, UBC

Column: pone.0064838.s001.xls-mHTT-Unnamed_80
Genes (31): ATF4, CCNE1, CDK2, CREB1, FKBP4, GPS2, GTF3C3, H2AC20, HMGA2, HMMR, HSPA5, HSPD1, LRPPRC, MAPK9, MSH2, MYB, NCOA2, NR3C1, PHB1, PKM, SAP30L, SELENOF, SET, SMAD4, SMARCC1, SRY, TAB2, TCF3, TNFRSF1A, TP53, UBE2L6

Column: pone.0064838.s001.xls-mHTT-Unnamed_81
Genes (32): AIMP2, AKT1, ANXA4, BANP, CDK5, CHD3, CPSF2, CTNNB1, E2F4, EP300, ERCC3, FKBP8, GTF3C4, H4C16, HIF1A, HMGB1, HNF4A, HOXC11, HSPA9, JUNB, NFE2L2, NR1H4, PFDN5, PIN1, PRKDC, PSMD2, RAD51, RUNX1, SERTAD1, SIRT1, SP1, SUV39H1

Column: pone.0064838.s001.xls-mHTT-Unnamed_82
Genes (32): ADD1, AR, ARNT, CDK7, FKBP3, GPS2, GTF3C5, H2AC20, HSPA4, HSPD1, KAT2A, KMT5A, MBD3, NFKB1, NKRF, NOTCH1, PELP1, PML, POU1F1, PSMA3, RAD23B, RUVBL2, SLC27A4, SMARCC2, SNU13, SOX2, SQSTM1, SUPT3H, TOP1, TRRAP, UBTF, UCHL5

Column: pone.0064838.s001.xls-mHTT-Unnamed_83
Genes (30): BCL3, BTRC, CASP8AP2, CDK8, CDKN1A, CEBPB, CUL1, GAL3ST4, HNF4A, IRF1, KPNB1, MDC1, NEDD8, NFKB2, NOP53, NOS3, NR0B2, PCK1, POU1F1, PPARG, PUM3, RPS3, SIN3A, SMARCC1, STAT2, TAF6L, TBPL1, TGIF1, USF2, ZBTB7A

Column: pone.0064838.s001.xls-mHTT-Unnamed_84
Genes (28): BCL6, CDK9, E2F1, ESR1, ETS1, HCFC1, HDAC1, HDAC9, HSPA1L, IRF2, LIG3, MAPK14, MTA1, NCOA2, NCOR1, PGR, PRAM1, RBBP4, SAP130, SIN3B, SMARCA2, SRF, SYK, TAF6, TCF12, USP10, ZMIZ2, ZMYM2

Column: pone.0064838.s001.xls-mHTT-Unnamed_85
Genes (29): ARR3, AXIN1, CHD3, DHX30, DIAPH3, DNMT3B, E2F4, ESR2, G3BP1, HDAC2, IKZF3, IRF5, JUN, KAT6A, LIG4, MSH2, NR4A2, NUDT21, RAF1, RXRA, SMARCA4, SMARCB1, SUDS3, TFCP2, TMPO, TSG101, TUBA1A, UBE2I, WDR5

Column: pone.0064838.s001.xls-mHTT-Unnamed_86
Genes (27): ATRX, BCOR, C1QBP, CDKN1A, DNMT3B, EP300, G3BP2, GTF2A1L, HDAC3, KAT2A, KAT2B, MED17, MSH6, NKX2-1, NPM1, NR2F1, NUCLEOLIN, PIAS4, RARA, RELB, SMARCA5, SMYD2, STAT2, SUV39H1, VDR, XRCC5, XRCC6

Column: pone.0064838.s001.xls-mHTT-Unnamed_87
Genes (26): AR, ARHGDIA, CCNE1, CDKN2A, CSNK2A1, EBF1, H3-4, HDAC4, IFRD1, KAT2B, KLF5, MYC, NCOR2, NFKB1, NKX3-2, NPM1, RBPJ, REST, SF3B1, SMAD7, SMARCA4, SP1, STAT3, TGIF1, YY1, ZBTB16

Column: pone.0064838.s001.xls-mHTT-Unnamed_88
Genes (22): ANKRD2, ARHGAP29, BABAM2, CARM1, CEBPB, DNMT1, DNMT3B, FOS, HSPA4, JUN, NFKB1, NFKB2, NPRL3, PELP1, PPARG, RNF146, SATB1, SNW1, SQSTM1, TAF1, TFCP2, ZBTB16

Column: pone.0064838.s001.xls-mHTT-Unnamed_89
Genes (26): ATP5MF, CDC20, CTBP1, GABPA, HDAC1, HNF1A, HSPA8, IKZF1, MAPK10, MGMT, MYH9, PAX6, PHACTR4, PTTG1, RBBP4, RBM39, RELA, SAP18, SKIL, SMARCB1, SMC1A, STAT6, TAF2, TP73, TTK, ZBTB16

Column: pone.0064838.s001.xls-mHTT-Unnamed_90
Genes (24): CREB1, DOCK3, EP300, HDAC2, HERC2, HMGB1, MBD4, NR2E3, PHOX2A, POT1, PPP2R2A, PSIP1, RBBP7, RSF1, RUNX1T1, SMARCA2, SMARCE1, SUMO2, TAF3, TFAP2A, TSG101, USP42, VIM, WBP4

Column: pone.0064838.s001.xls-mHTT-Unnamed_91
Genes (25): BCL6, CALM1, CCNA1, CPSF6, FAS, H4C1, HDAC3, HNF4A, MDM2, NCOA2, NSD2, NTRK1, PIN1, PLCG1, PTGES3, RAN, RPL22, SIN3A, SP1, TAB2, TADA2A, TAF1B, TAF4, UBE4B, USF1

Column: pone.0064838.s001.xls-mHTT-Unnamed_92
Genes (25): ATF3, BTRC, CLOCK, CTCFL, DDX17, ESR1, FOXM1, KLF10, MYC, MYO9B, NR3C1, PIAS2, RBBP7, RCHY1, SMARCA4, SNTA1, TADA1, TAF5, THRB, TRIM24, UBE2J1, UBE3A, USF1, VDR, XRCC5

Column: pone.0064838.s001.xls-mHTT-Unnamed_93
Genes (24): BCR, BRMS1, BTRC, DDX21, DZIP3, EZR, GTF2F2, GTF3C5, HDAC1, HSPA4, KCNN4, KLF11, LRIF1, PARP1, PRMT1, PSMD2, PTMA, RBBP4, RELA, SMARCC2, SNIP1, SUV39H1, TAF6, TRIM28

Column: pone.0064838.s001.xls-mHTT-Unnamed_94
Genes (23): ARNT, CDH1, CEBPB, CHD4, CSNK2A1, CSNK2B, EIF3B, EIF3E, FOSL1, GNL3, HDAC7, KLF13, KMT2A, MEN1, NCOR1, ORC2, PTK2, RBBP4, TAF1, TAF7, TBP, TP53, WDR33

Column: pone.0064838.s001.xls-mHTT-Unnamed_95
Genes (22): AKT1, ARNT, CEBPD, CITED1, EEF1A1, EIF3C, GAPDH, ID2, IRS1, KLF16, MSH2, NBR1, RARA, RXRA, SMAD7, SMARCA2, SMC1A, TAF8, UNC5CL, VHL, WRN, XRCC1

Column: pone.0064838.s001.xls-mHTT-Unnamed_96
Genes (23): BIRC2, CITED2, DDB2, DDX5, EIF3F, ETS1, HSF1, HSP90AA1, IFI16, ING1, KDM1A, MSH6, MTA1, NCOA6, NCOR1, NFKBIA, NUCLEOLIN, PSMC5, RUNX2, SRF, SYT1, TAF9, TBX21

Column: pone.0064838.s001.xls-mHTT-Unnamed_97
Genes (23): BIRC5, BRCA1, CDH1, CDK9, CDKN1A, CREM, EP300, ETV6, GTF2B, GTF3C2, H3-3A, H3C1, HSP90AA1, METAP2, MPHOSPH6, MYOD1, NBN, NFKBIE, POU2F2, SUPT7L, TDG, TOP2A, YBX1

Column: pone.0064838.s001.xls-mHTT-Unnamed_98
Genes (23): CCND1, CREBBP, ELL3, GTF3C3, H3C6, HDAC1, HIF1A, HMGB2, IQGAP1, KDM1A, MECP2, MKNK1, P4HB, PCNA, POU2F1, POU2F2, PRKCD, RB1, RRAS2, SFN, SKIL, SMAD2, STAT3

Column: pone.0064838.s001.xls-mHTT-Unnamed_99
Genes (22): BCL11B, CMYA5, ETV6, FOS, GTF3C4, H4C16, KMT2A, MAPT, MDM2, MED1, NR3C1, PAX6, PHB1, PML, PRKCZ, REL, SETD1A, SMAD3, SYNE2, TBP, TFAP2C, ZFP36

Column: pone.0064838.s001.xls-mHTT-Unnamed_100
Genes (21): AKT1, BRWD1, COPB2, CSNK1A1, CTCF, GATA1, HERC2, HSF1, HSPA8, KLF1, KLF5, NR0B2, PIAS2, POLR2B, PRKDC, PSMC5, RAD51, RASA1, TCEA1, UBE2N, ZEB1

Column: pone.0064838.s001.xls-mHTT-Unnamed_101
Genes (20): BLM, CLINT1, DACH1, DHFR, DHX30, DNMT3B, E2F1, EP300, ESR1, GATA1, GATA3, GTF2B, KAT2B, MDC1, MYCN, PPP2R2A, REL, RPS6KA3, RUVBL1, TERF2IP

Column: pone.0064838.s001.xls-mHTT-Unnamed_102
Genes (20): ASAP1, CCL18, ESR2, GATA3, ITGA6, JUN, KAT7, KLF5, KMT5A, PGR, PRMT1, RGS2, SAP18, SRF, TAL1, TCF7L2, UBC, USP2, VDR, YWHAE

Column: pone.0064838.s001.xls-mHTT-Unnamed_103
Genes (19): ACD, AR, BCL6, CCNA2, CDK2, HDAC3, IGF1R, KMT2A, LACTB, MYC, NPM1, RELA, RPL11, SETD1A, SFPQ, SMARCA5, SRCAP, TOP1, TP53BP2

Column: pone.0064838.s001.xls-mHTT-Unnamed_104
Genes (20): ARID4B, CMTM6, CTBP1, CUL1, ESR1, HDAC7, KPNB1, MYL9, PAPOLA, PRDM2, PSMC5, PTBP2, PUM3, RPP14, SAP25, SETD7, SP3, TCF12, TP53, UBC

Column: pone.0064838.s001.xls-mHTT-Unnamed_105
Genes (20): AKIP1, CABIN1, E2F1, GADD45A, GRK4, HNF4A, HOXD13, HSPD1, MEIS2, MSX2, NPM1, PIAS1, PPARG, PSMA1, PTMA, SMC3, SNAPC2, TUBA1A, TXN, YY1

Column: pone.0064838.s001.xls-mHTT-Unnamed_106
Genes (18): CHD3, GATA3, HOXD4, MXD1, NFKB1, PCNA, PIAS2, POU2F1, PTMS, SAP30, SETD7, SMC3, SNAPC4, SP1, SRP14, UBC, UBE2I, UBTF

Column: pone.0064838.s001.xls-mHTT-Unnamed_107
Genes (18): CHD8, COP1, FBXO9, H2AC20, IKZF1, MAP3K5, MSX1, PGAM1, PIAS4, POU3F2, RELA, SMARCAD1, SUPT3H, TADA2A, TADA3, TAF9, UBQLN1, ZBTB16

Column: pone.0064838.s001.xls-mHTT-Unnamed_108
Genes (18): BCL6, BTBD2, CABIN1, CARM1, CTBP1, EPAS1, ESR2, G3BP2, ING1, PARP1, PECAM1, PIAS4, POLR2A, REST, S100B, SMARCA2, SP1, TP73

Column: pone.0064838.s001.xls-mHTT-Unnamed_109
Genes (18): ACTA2, CTBP1, EFNA1, HMGB1, JUN, LDB1, MCM2, MED21, MORF4L2, MRE11, PDCD7, SENP3, STAT1, TADA3, TFCP2, TSC22D3, VDR, WDR5

Column: pone.0064838.s001.xls-mHTT-Unnamed_110
Genes (18): BABAM2, BTAF1, CBX5, DAXX, EDF1, IRF5, LMO4, MTA2, NCOR1, NFKB1, NFYC, PSMD10, RAD51, RANBP2, RPL23A, RUNX1, SUB1, TOPORS

Column: pone.0064838.s001.xls-mHTT-Unnamed_111
Genes (18): CEBPB, CKMT1B, DNMT1, DRAP1, EGFR, GPS2, JUN, MDM4, POU2F1, SFPQ, SMAD3, SQSTM1, STAT6, SUMO2, SUMO4, TAB2, TP53INP1, UBE2I

Column: pone.0064838.s001.xls-mHTT-Unnamed_112
Genes (18): BCL11B, BRCA1, CAMK2G, CPSF1, ETHE1, FAF1, HNRNPK, KLF4, KLF5, LRPPRC, MYBL1, POU2F2, REST, SMARCA4, SNW1, SS18L1, SUMO1, UBE2N

Column: pone.0064838.s001.xls-mHTT-Unnamed_113
Genes (18): CBFA2T2, CDK4, CPSF2, CREB1, DHX9, GTPBP4, KCNN2, KLF5, MBD2, MDM2, PRKN, RPS6KB1, SMARCA5, SMARCB1, SMN1, SUV39H1, TAF4, ZNF24

Column: pone.0064838.s001.xls-mHTT-Unnamed_114
Genes (18): ABL1, CALCOCO1, CPSF3, CSNK2B, GRM5, KLF6, MEF2C, MTHFSD, MYOD1, NR2E3, NR3C1, NUCLEOLIN, POU2F1, SAP30, TOP2A, TRIP4, YWHAQ, ZBTB4

Column: pone.0064838.s001.xls-mHTT-Unnamed_115
Genes (17): BCL6, FMNL1, HDAC7, HSPA5, ING2, KLF9, PAM, PML, RELA, RPL23, SKP2, SMARCA4, SMARCB1, SMARCC1, SMARCE1, SMURF1, UBC

Column: pone.0064838.s001.xls-mHTT-Unnamed_116
Genes (18): AGO1, GSK3B, HSPA8, IGF2BP1, MAPK1, MED21, MYLK, NCF4, NOTCH1, PFN2, RBBP7, SIN3A, SIN3B, SKI, SMAD7, SRCAP, TERF2, TOE1

Column: pone.0064838.s001.xls-mHTT-Unnamed_117
Genes (18): AGO2, HCFC1, HDAC9, HSPA4, HSPA9, ING1, MAPK3, MEN1, NEXN, NFYB, PPARG, PPP2R5A, REST, SMARCC1, SRRM2, TSG101, XRCC5, YY1

Column: pone.0064838.s001.xls-mHTT-Unnamed_118
Genes (17): DEDD, DLX2, ELF1, HSPA5, ING2, MGMT, NEB, RPA1, RPS7, RUNX2, SAP30L, SMARCA2, SMARCD2, SRCAP, SREBF1, TP73, ZBTB7A

Column: pone.0064838.s001.xls-mHTT-Unnamed_119
Genes (16): AKT1, CBX5, DNAJC13, HDAC1, HIF1A, HSPA8, MAFK, MBD3L1, RPS14, RUVBL2, SMARCA2, SP1, SREBF2, TGIF1, TRRAP, VAV1

Column: pone.0064838.s001.xls-mHTT-Unnamed_120
Genes (15): ARHGDIA, CBX8, CCNA2, CHEK1, H3C1, HDAC2, HOXD4, HSPA9, KIAA0408, MEF2C, PRMT5, RPS3, SERTAD1, SOX2, SOX4

Column: pone.0064838.s001.xls-mHTT-Unnamed_121
Genes (15): BRCA1, GCM1, GTF3C3, H3-3A, HDAC3, IKZF1, KHDRBS1, MAVS, MEF2D, PADI4, PELP1, PLAGL1, SLC9A1, USP11, XRCC5

Column: pone.0064838.s001.xls-mHTT-Unnamed_122
Genes (14): CDK2, DZIP3, ERCC3, HSPB1, HSPD1, IKZF2, NFATC4, PPIL2, RBM39, RPS8, SS18L1, TCF3, THRA, USO1

Column: pone.0064838.s001.xls-mHTT-Unnamed_123
Genes (14): CDK4, CHAF1A, CHUK, DHX9, EHBP1, HBP1, HIF1A, IKZF3, PBX1, RAB4A, SMC3, TDG, THRB, TRDN

Column: pone.0064838.s001.xls-mHTT-Unnamed_124
Genes (14): EZR, HSPA1A, IKZF4, KANSL1, MYC, NCOA6, NONO, NR3C1, OPALIN, RXRA, SMAD1, SMAD4, VBP1, ZBTB16

Column: pone.0064838.s001.xls-mHTT-Unnamed_125
Genes (14): CEBPB, EEF1G, EPAS1, GRB7, HOXB2, NFYA, NGFR, PHOX2A, S100B, SATB1, SETDB1, SUMO2, ZBTB16, ZBTB7A

Column: pone.0064838.s001.xls-mHTT-Unnamed_126
Genes (14): ANAPC2, BARD1, IRF5, MYCN, POGZ, POLR2B, RPA2, SMAD3, SRC, SYVN1, TERF2IP, TLE1, TOP2B, TP73

Column: pone.0064838.s001.xls-mHTT-Unnamed_127
Genes (14): ANAPC5, ATF7IP, BHLHE41, HOXA10, NEDD8, PIN1, PNRC2, SIRT3, SLF2, SPI1, SUDS3, TGM2, TOPORS, TRRAP

Column: pone.0064838.s001.xls-mHTT-Unnamed_128
Genes (14): ADH5, ANAPC7, AXIN1, CENPU, E2F1, HOXB7, IRS1, MED1, NONO, SIRT6, SMARCA4, TAB2, TAF9, UBE3A

Column: pone.0064838.s001.xls-mHTT-Unnamed_129
Genes (13): DDX5, HOXC11, MAPK1, NCOA1, NCOA3, OGT, PELP1, RELA, RPLP1, SMARCA4, TCF7L2, USP39, WDR5

Column: pone.0064838.s001.xls-mHTT-Unnamed_130
Genes (14): BRCA1, CSNK2B, FASLG, GCM1, GNAS, MTA1, MTA2, NCOA6, NPM1, NR1H4, RAF1, TP53, TRIM28, USF1

Column: pone.0064838.s001.xls-mHTT-Unnamed_131
Genes (13): BRCA2, CBX5, CDC42, GTF2I, H3C1, HACL2, HSPA8, MSH6, RPS6KA3, RUNX1T1, SKI, TGM2, TRIP13

Column: pone.0064838.s001.xls-mHTT-Unnamed_132
Genes (14): AR, ATF1, CCNH, FIS1, KAT2B, MDM2, MED21, NCOA2, NFX1, NPM1, PAFAH1B3, REST, YBX1, ZBTB7B

Column: pone.0064838.s001.xls-mHTT-Unnamed_133
Genes (13): ATF2, BMAL1, BRWD1, EP300, MDM4, MED1, MEN1, MSH6, MYOG, NCOR1, POU2F1, SUMO1, SUV39H1

Column: pone.0064838.s001.xls-mHTT-Unnamed_134
Genes (14): ATF3, CCT5, FEZF1, GNL3, HDAC7, MTA1, NCOR2, PCNA, PRPF40A, SP1, STUB1, TAC1, USP16, YWHAZ

Column: pone.0064838.s001.xls-mHTT-Unnamed_135
Genes (12): AKAP8L, ATF4, BAX, MAGEA2, MTA2, NEUROD1, RALB, SAP130, SATB1, SMAD7, SREBF1, TRIM24

Column: pone.0064838.s001.xls-mHTT-Unnamed_136
Genes (14): CREB1, H4C1, JUN, MYBL2, MYO7A, N4BP2, NCOA6, PDK1, SMAD2, TAF6, TBL1X, UBE2L3, UTP3, ZBTB2

Column: pone.0064838.s001.xls-mHTT-Unnamed_137
Genes (14): ACTC1, ATG3, BAZ1A, BMAL1, CRX, MBD3, PCNA, SCN5A, SMAD3, SMARCAD1, SUMO2, TLX3, TP53, XRCC6

Column: pone.0064838.s001.xls-mHTT-Unnamed_138
Genes (14): BAZ1B, BRCA1, EPS15, FADD, FKBP3, FTH1, GRIP1, H4C16, HABP4, NSD2, NUCLEOLIN, RUVBL2, SUPT3H, TAL1

Column: pone.0064838.s001.xls-mHTT-Unnamed_139
Genes (12): AURKB, CCDC14, DDX5, EEF2, HMGB2, MAPK1, MNT, MYC, NPAS2, SAP25, TAF1, TBP

Column: pone.0064838.s001.xls-mHTT-Unnamed_140
Genes (12): ATM, AURKA, CUX1, DDX5, EIF2S2, KDM1A, KLF5, PARK7, RELA, TAF2, UBC, YY1

Column: pone.0064838.s001.xls-mHTT-Unnamed_141
Genes (10): ATR, AURKB, HBP1, HEY2, KAT6A, PPEF1, TAF6, TFAP2A, TP53, UIMC1

Column: pone.0064838.s001.xls-mHTT-Unnamed_142
Genes (9): LRPPRC, MYO9B, PELP1, SMARCA4, SMARCC2, SRRM1, TAF7, TCF3, TOP2B

Column: pone.0064838.s001.xls-mHTT-Unnamed_143
Genes (8): ACE2, ASPM, DDX17, MNAT1, PTMA, SRRM2, TAF9, TRIM28

Column: pone.0064838.s001.xls-mHTT-Unnamed_144
Genes (8): EGFR, FOS, GRIN2B, IGF1R, MNAT1, NFYC, RAD23B, SMARCA4

Column: pone.0064838.s001.xls-mHTT-Unnamed_145
Genes (8): ANTKMT, CNN1, DPF2, EID1, HOXD12, HSP90AA1, RPS15A, VHL

Column: pone.0064838.s001.xls-mHTT-Unnamed_146
Genes (8): CSNK2A2, EIF3E, ING1, JOSD1, RBBP7, SELENOF, SMAD7, SNRPN

Column: pone.0064838.s001.xls-mHTT-Unnamed_147
Genes (8): CDC37L1, MORF4L1, MYC, RBBP4, RBBP7, RFC1, TERF2, TOP2A

Column: pone.0064838.s001.xls-mHTT-Unnamed_148
Genes (8): CTNNB1, HDAC1, HDAC2, HSPA4, MORF4L2, NUP98, PPARGC1A, XRCC5

Column: pone.0064838.s001.xls-mHTT-Unnamed_149
Genes (7): DDX5, HDAC2, RHEB, SMAD2, SUB1, TP73, ZBTB24

Column: pone.0064838.s001.xls-mHTT-Unnamed_150
Genes (7): ARIH2, ARRB1, EMD, FOSL1, MAFK, STAG1, TCF12

Column: pone.0064838.s001.xls-mHTT-Unnamed_151
Genes (7): ARRB2, HDAC5, IRF9, KLF5, NCOA3, PKM, USP20

Column: pone.0064838.s001.xls-mHTT-Unnamed_152
Genes (7): AKAP5, COPS2, E4F1, HDAC9, HMGA1, MEF2C, TOP2A

Column: pone.0064838.s001.xls-mHTT-Unnamed_153
Genes (7): AKAP6, FGFR1, GTF2I, LRRK2, MDM4, NCOR1, YY1

Column: pone.0064838.s001.xls-mHTT-Unnamed_154
Genes (7): AKAP9, COPS5, DDX17, IRF2, NCOR2, NLK, RFFL

Column: pone.0064838.s001.xls-mHTT-Unnamed_155
Genes (7): CCND1, HBP1, HECW2, PTPRA, SUZ12, TRERF1, UBC

Column: pone.0064838.s001.xls-mHTT-Unnamed_156
Genes (7): BRD4, CCND1, HMMR, NPAS2, NR1H3, PTGS2, RNF20

Column: pone.0064838.s001.xls-mHTT-Unnamed_157
Genes (7): EFEMP2, JUNB, KLF13, NT5C2, PDIA3, TSG101, YY1

Column: pone.0064838.s001.xls-mHTT-Unnamed_158
Genes (7): AIRE, ERCC2, MIP, RFC1, TAL1, TDG, TRAF1

Column: pone.0064838.s001.xls-mHTT-Unnamed_159
Genes (7): ERCC3, JUNB, NFKB1, NIPSNAP3A, RSF1, RUNX2, TRPV1

Column: pone.0064838.s001.xls-mHTT-Unnamed_160
Genes (7): BCL3, ERCC6, FOXO1, H2AC20, IKZF1, YWHAE, ZBTB2

Column: pone.0064838.s001.xls-mHTT-Unnamed_161
Genes (7): BCL6, GSPT1, MEN1, PIAS4, SLTM, TRIAP1, YY1

Column: pone.0064838.s001.xls-mHTT-Unnamed_162
Genes (6): DPF2, MBIP, NFATC2, NOC2L, PDLIM7, RARA

Column: pone.0064838.s001.xls-mHTT-Unnamed_163
Genes (7): FOXO3, GNL3L, H2AX, HES1, PYGO2, SFPQ, TCF3

Column: pone.0064838.s001.xls-mHTT-Unnamed_164
Genes (6): CDC16, CLIP1, HNRNPCL1, MORF4L2, N4BP2, WRN

Column: pone.0064838.s001.xls-mHTT-Unnamed_165
Genes (6): CTTN, DAXX, E2F1, GRIP1, POT1, PPP1R13L

Column: pone.0064838.s001.xls-mHTT-Unnamed_166
Genes (6): ATXN3, LMO4, PRDM2, UBC, UBR5, XRCC5

Column: pone.0064838.s001.xls-mHTT-Unnamed_167
Genes (6): AR, CDC20, MYB, NR3C1, PLAAT3, POLA1

Column: pone.0064838.s001.xls-mHTT-Unnamed_168
Genes (6): CDC14A, CDC27, ETS2, MAP3K14, MYC, NFYA

Column: pone.0064838.s001.xls-mHTT-Unnamed_169
Genes (6): CDC14B, MED25, PML, SRY, STUB1, TARDBP

Column: pone.0064838.s001.xls-mHTT-Unnamed_170
Genes (6): CCAR1, HOXB6, MAF, RBBP7, TPM4, YY1

Column: pone.0064838.s001.xls-mHTT-Unnamed_171
Genes (6): BAZ1A, DAPK1, DAXX, PTPRA, TGS1, ZBTB2

Column: pone.0064838.s001.xls-mHTT-Unnamed_172
Genes (6): BAIAP2L1, BAZ1B, HSPA4, ING1, KLF13, PAFAH1B3

Column: pone.0064838.s001.xls-mHTT-Unnamed_173
Genes (6): ANAPC2, HBP1, ING4, POGZ, SNU13, UCHL1

Column: pone.0064838.s001.xls-mHTT-Unnamed_174
Genes (6): ANAPC5, BLM, DNMT1, MTOR, MYOD1, SMARCA2

Column: pone.0064838.s001.xls-mHTT-Unnamed_175
Genes (6): ANAPC7, GOPC, HDAC9, MTA1, NUCLEOLIN, PELP1

Column: pone.0064838.s001.xls-mHTT-Unnamed_176
Genes (6): GCM1, MBD3L1, MDM2, MTA2, MTPN, SPSB1

Column: pone.0064838.s001.xls-mHTT-Unnamed_177
Genes (6): ESR2, HLA-DRB1, MAML1, NDN, PRKG1, UIMC1

Column: pone.0064838.s001.xls-mHTT-Unnamed_178
Genes (6): HLA-DRB5, KLF8, MGMT, RYBP, TRIM27, ZBTB9

Column: pone.0064838.s001.xls-mHTT-Unnamed_179
Genes (6): CREM, G3BP2, NKX2-1, RHOA, TRMT11, ZBTB7B

Column: pone.0064838.s001.xls-mHTT-Unnamed_180
Genes (6): ATF2, JUN, PCNA, POLR2A, SUPT3H, WDR33

Column: pone.0064838.s001.xls-mHTT-Unnamed_181
Genes (6): AIMP2, ATF4, GTF2A1, H3C1, POLR2B, SNIP1

Column: pone.0064838.s001.xls-mHTT-Unnamed_182
Genes (6): APEX1, FKBP3, GTF2A2, KDM1A, RPS6KA2, TP53BP2

Column: pone.0064838.s001.xls-mHTT-Unnamed_183
Genes (6): BANP, CREM, IFI16, MAF, PPARGC1A, SUPT7L

Column: pone.0064838.s001.xls-mHTT-Unnamed_184
Genes (6): DACH1, KDM1A, MSH2, RPS6KA5, TTLL5, UBE3A

Column: pone.0064838.s001.xls-mHTT-Unnamed_185
Genes (6): GOT2, HERC1, HMGB1, NR3C1, PADI4, WDR33

Column: pone.0064838.s001.xls-mHTT-Unnamed_186
Genes (6): EWSR1, HNRNPCL1, MECP2, NCOA1, SMC1A, TFAP2A

Column: pone.0064838.s001.xls-mHTT-Unnamed_187
Genes (6): BHLHE41, EZH2, KLF4, RARA, TFAP2C, THAP11

Column: pone.0064838.s001.xls-mHTT-Unnamed_188
Genes (6): EZH2, KDM5A, PSMC3, SYT1, TACC2, USF2

Column: pone.0064838.s001.xls-mHTT-Unnamed_189
Genes (6): BAG1, DEK, HSPD1, KDM5C, PHOX2A, PSMC5

Column: pone.0064838.s001.xls-mHTT-Unnamed_190
Genes (6): BAG2, CSNK2A1, DVL2, MYC, RPS6KB1, SNCA

Column: pone.0064838.s001.xls-mHTT-Unnamed_191
Genes (6): BAG5, ESR2, HCFC1, NCOR2, NUP98, PSMD4

Column: pone.0064838.s001.xls-mHTT-Unnamed_192
Genes (6): BRD8, IRF3, JUN, KMT2A, SND1, ZBTB16

Column: pone.0064838.s001.xls-mHTT-Unnamed_193
Genes (6): HNF1A, KARS1, MAPT, PSME3, TP73, TPT1

Column: pone.0064838.s001.xls-mHTT-Unnamed_194
Genes (6): FN1, KAT2A, SREBF2, STAT3, STAT6, SUDS3

Column: pone.0064838.s001.xls-mHTT-Unnamed_195
Genes (6): JUNB, KAT2B, PBX1, RELA, SERPINB9, XRN2

Column: pone.0064838.s001.xls-mHTT-Unnamed_196
Genes (6): BRF1, GRIP1, HNRNPC, HUWE1, TBX21, VIM

Column: pone.0064838.s001.xls-mHTT-Unnamed_197
Genes (6): CREBBP, GTF2E1, HNRNPK, MAD2L1BP, MTA2, MTF1

Column: pone.0064838.s001.xls-mHTT-Unnamed_198
Genes (6): DNAJA1, GTF2E2, KLF1, MAML1, UBC, USP29

Column: pone.0064838.s001.xls-mHTT-Unnamed_199
Genes (6): FOS, GTF2F1, MAPK10, PRKDC, RUNX1T1, XRCC6

Column: pone.0064838.s001.xls-mHTT-Unnamed_200
Genes (6): BCL11A, BCL2, GTF2F2, ING2, SENP3, WDR5

Column: pone.0064838.s001.xls-mHTT-Unnamed_201
Genes (6): BCL11B, CARM1, GTPBP4, MIER1, NR4A1, SNCA

Column: pone.0064838.s001.xls-mHTT-Unnamed_202
Genes (6): CCT5, EIF2AK2, MSH6, NKX3-1, PTMA, THOP1

Column: pone.0064838.s001.xls-mHTT-Unnamed_203
Genes (6): CCNC, FUS, KPNA2, SERPINH1, TAB2, VDR

Column: pone.0064838.s001.xls-mHTT-Unnamed_204
Genes (5): BCL2L1, HDAC3, NKRF, POLR2A, REST

Column: pone.0064838.s001.xls-mHTT-Unnamed_205
Genes (6): NFATC2, POLR1G, SMAD3, SND1, SUV39H1, UBE2I

Column: pone.0064838.s001.xls-mHTT-Unnamed_206
Genes (6): CTNNB1, HDAC7, KARS1, SAT1, SP3, TMPO

Column: pone.0064838.s001.xls-mHTT-Unnamed_207
Genes (6): APOH, ILF2, MAPK8, SNW1, TP73, UTP14A

Column: pone.0064838.s001.xls-mHTT-Unnamed_208
Genes (6): CSK, ILF3, PLAGL1, PRKRA, SMAD7, YWHAE

Column: pone.0064838.s001.xls-mHTT-Unnamed_209
Genes (6): CTNNB1, GTF2H1, H2AC21, ING1, TAF6, TOP1

Column: pone.0064838.s001.xls-mHTT-Unnamed_210
Genes (6): CSNK2A1, GTF2H4, ILF2, ING2, KAT5, PML

Column: pone.0064838.s001.xls-mHTT-Unnamed_211
Genes (6): BAK1, DDX5, ILF3, ING4, KAT5, RUNX2

Column: pone.0064838.s001.xls-mHTT-Unnamed_212
Genes (6): ARID4A, CREB1, DEK, H1-2, ING5, RRM2B

Column: pone.0064838.s001.xls-mHTT-Unnamed_213
Genes (6): APTX, ARID4B, CDC5L, IRF7, POU5F1, SND1

Column: pone.0064838.s001.xls-mHTT-Unnamed_214
Genes (6): H4C1, MBD3, NEUROG1, SMURF1, STAT1, TP53RK

Column: pone.0064838.s001.xls-mHTT-Unnamed_216
Genes (5): BANF1, DNM1L, KAT5, RAD23A, RPS6KA1

Column: pone.0064838.s001.xls-mHTT-Unnamed_217
Genes (5): KAT7, MAP3K5, NFKB2, NOTCH4, RUVBL2

Column: pone.0064838.s001.xls-mHTT-Unnamed_218
Genes (5): EFCAB6, FARSA, HDAC1, HOXA9, RYK

Column: pone.0064838.s001.xls-mHTT-Unnamed_219
Genes (5): FARSB, HDAC2, HEY2, NCOR2, WT1

Column: pone.0064838.s001.xls-mHTT-Unnamed_220
Genes (5): ATF3, H3C1, HDAC4, MXD3, NR0B2
